Gene lists read by software from the paper's tables and supplementary files (Rummagene). Names were converted to human gene symbols, whatever the organism studied; row order is not kept.

Genes (14): FBXW7, HES1, HES7, HPRT1, LFNG, MSGN1, NANOG, NOTCH1, NRARP, PAX6, POU5F1, PPP1CA, SOX17, SOX2
Column: Supplemental_tables.xlsx-S2-Unnamed_1

Genes (8): ACTB, FBXW7, GAPDH, NANOG, NOTCH1, POU5F1, SOX2, TBX6
Column: Supplemental_tables.xlsx-S3-Table_S3_Primary_antibodies

Paper: PMC12404203
